Paper: PMC9363403
Gene lists read by software from the paper's tables and supplementary files (Rummagene). Names were converted to human gene symbols, whatever the organism studied; row order is not kept.

Column: 40572_2022_361_MOESM1_ESM.xlsx-TableS2-Unnamed_4
Caption: within coding or regulatory regions of the AHRR, GFI1, CYP1A1, and MYO1G genes (Tables **S1**)  Supplementary file1 (XLSX 88 KB)
Genes (18): AHRR, CD28, CDK6, CNTNAP2, CYP1A1, CYP1A2, DCAF1, EXOC2, GALNT2, GFI1, GNG12, IGF2, ITGB7, NR3C1, PBX1, PIM1, TRIO, WBP1L
